Paper: PMC13696985
Source: Rummagene, which extracts columns of genes from supplementary tables. Genes are given as human symbols even where the study used another organism, and not in the table's order.

Column: v1.xml-TABLE_2-Target_protein; CNS-32-e71218-s001.docx-0-Gene
Genes (7): PDGFRB, AKT1, PRKCB, FOS, NFE2L2, PTGS2, LRRK2
